Paper: PMC12659518 (part 2 of 3)
Source: Rummagene, which extracts columns of genes from supplementary tables. Genes are given as human symbols even where the study used another organism, and not in the table's order.

Column: 12964_2025_2526_MOESM1_ESM.xlsx-quantification-T_Gene_names
Genes (1784): BCCIP, RALA, PSMA1, PSMB6, BCAP31, DNTTIP2, PFDN5, SLIRP, ACO2, EIF5A, PSMC3, GGCT, RPA1, YAP1, GLUD1, MTDH, EIF3D, RPS8, SNRPA, SERBP1, ATP5MF, POLDIP3, NACA, SSBP1, RAB11B, SLC3A2, FBL, ATP6V1A, FDPS, CSPG4, RPL17, SAFB2, S100A4, ACLY, CDC20, DCP1A, MPRIP, HSD17B10, ZC3H14, NME1, COPS6, BAG3, GNPNAT1, GLO1, AHSA1, UBR4, FUS, PDIA4, SNX1, ALYREF, LARP4, TOP1, YES1, ZYX, CSDE1, TMED10, ZC3H4, POLDIP2, GIGYF2, MBNL1, ATP6V1B2, PSME3IP1, RBM3, PDS5A, RPL10, KIF5B, PRCC, RPL12, ALCAM, RBM4, ILF3, KHDRBS1, SEPTIN9, NUDCD2, RPS15, SART1, ATP5MK, ZPR1, SLK, SGTA, CALR, NCAPG, PFDN1, NRAS, OGFR, MIF, LRRFIP1, MCAM, SUPT6H, SNX2, KIF11, YWHAH, RBBP4, CRIP2, PRKDC, UBE2T, ACTL6A, CSTF2, PCLAF, PACSIN2, OLA1, CTSC, NDUFS8, TIMM44, RPL9, PDAP1, ACTN1, PGAM1, PGM1, RUVBL2, EDC4, KPNB1, IPO7, VAT1, SMAD2, EPS15, HNRNPA2B1, ST13, PSMA7, TGM2, DTYMK, SMC4, CAVIN1, RPS17, YLPM1, HNRNPH2, PRRC2A, AJUBA, IRF2BP2, RPS27A, ANXA6, NOP14, DBN1, HGH1, MED29, RPS6, LYPLA1, CIAPIN1, PLOD1, HSPA4, EXOSC2, SNRNP200, MLF2, KGD4, EIF4A2, CCT4, CSTB, USP10, UBAP2, COPE, CMAS, QDPR, CPSF6, YBX1, NUP37, PGRMC1, PBK, KLC1, TLE4, RPL3, WDR36, TBC1D15, RCC2, RBM42, PNP, NHERF1, PRPS2, SF3B1, KDM1A, UQCRC2, UTP18, PGK1, GET3, MRPL2, BLMH, CAPNS1, NIT2, GMPS, KIF23, ACTR3, IGBP1, RFC4, OGA, PGM2, ATP1A1, VCP, ETHE1, COPS3, MINAR1, VPS35, HDLBP, IPO9, STUB1, PLOD3, HSDL2, ANXA5, THRAP3, H1-5, SNRPN, HSD17B4, GSK3B, RPL18, NSUN2, SERPINB6, CHD4, PDIA6, RPL31, RAD21, DLAT, LGALS3BP, OPA1, ATP5PD, ASPH, MYO1B, VAMP3, CAV1, CLTC, DNAJC7, NUDCD1, NPEPPS, BABAM1, GNL3, CFL2, TIGAR, NOP56, JPT1, NT5E, PSMA3, CDKN2AIP, SUPT16H, CDCA3, STK3, MVP, UBE2O, TRIP12, CHTOP, SMN1, HUWE1, TIAL1, TCOF1, CCT5, MED15, HDAC1, UPF1, SUMF2, CCT2, DDX21, TPD52, CAD, MRPS22, H2AC6, DHX30, RPL22, NUFIP2, RPS18, MFAP1, PABPC1, SRP54, MYOF, SZRD1, BASP1, CFL1, RAP1GDS1, GFPT1, NDUFV1, BANF1, NAA10, FLOT2, CALU, HNRNPM, MRPL49, CS, RACGAP1, MEAK7, MCMBP, RAB5A, CNDP2, DHX9, EIF2S1, UHRF1, WDR3, NDUFAF2, RPL11, REXO2, SNRPD3, NCLN, LETM1, PEA15, PDHA1, IPO4, SH3GL1, MPG, GBE1, LIMA1, SEC24C, RAP1B, BAIAP2, HSPA5, CTNNB1, CLNS1A, NAMPT, M6PR, ATP5PB, PAPOLA, COX5B, RBM15, SAE1, TFRC, DNAJC11, SRRM2, NHP2, EIF3H, CLASP2, IK, PAF1, TXLNA, SRRT, DDX19A, DYNLL2, NRDC, BCAR1, CAT, ATP5F1A, ECPAS, CCT8, GOT2, SCRN1, MACROH2A1, GATAD2A, CTAG1A, PAGE2, ADSL, GOLGB1, RANGAP1, MYH9, TRIP6, ITGA3, RPS2, EIF4G2, MIX23, CIRBP, PSPC1, OTUB1, EIF3B, DCPS, NDUFA5, SFXN1, RPL13, RNH1, MYO5A, NUDT21, ZC3H15, ASNS, RPS4X, EIF2S2, GLYR1, PPP2R5D, RBM12, RPS23, MAP7D1, CMPK1, GRWD1, SCFD1, CAPG, SQSTM1, DIABLO, METAP2, VDAC3, VPS26A, MAPRE1, RANBP3, SEC31A, GSTO1, ANP32B, EIF3L, ARHGDIA, PSMD1, TXNDC12, ACOT7, RPS12, PPP5C, BROX, G3BP1, ATP2A2, TMEM165, NUP107, DYNLL1, HDGF, UQCRC1, DDX42, NUP205, UBA5, DDT, VIM, NDUFA8, SRP68, ZNF326, RPL36AL, CORO1B, HSPB1, FAF1, TPT1, MYH10, SH3KBP1, PDLIM2, LAMA5, SDHB, IMPDH2, CTNNA1, HMGB2, LSM12, TAGLN2, DYNLRB1, ILF2, PDIA3, S100A16, CAPZB, NUP93, HSPD1, PLIN3, LDHA, SART3, RPS19, XRN2, SRSF5, PSMB4, HSPA1B, EXOSC7, CSE1L, PYM1, TXNDC17, NDUFS3, HNRNPUL2, PTRH2, SNRPC, FKBP11, CARHSP1, WDR12, SLC2A1, UBE3A, LAMP1, ACOT9, KPNA2, PLAA, EXOSC8, PGAM5, EIF2B3, TLN1, TKT, YKT6, NACC1, COX20, L1CAM, CAVIN3, XAB2, PRKCI, HMGA2, CKAP5, EEF2, RPS25, ANPEP, NAT10, SDCBP, CTSD, RAB10, GRHPR, UTP6, IMP3, RAB2A, ATP5F1C, FKBP8, COPB1, PRMT5, RPS5, NUP43, STX8, PDLIM1, SMARCA4, ABCF2, VAPA, PLRG1, ETFB, ARL3, HSP90AB1, EIF3A, SUB1, PAICS, MELTF, APEH, HLA-A, YWHAB, H4C1, PLOD2, EIF4H, EFTUD2, TTC1, FASN, MRTO4, ARL1, ZMPSTE24, KIF2A, HMGA1, MYL6, EIF2S3, PDP1, GLOD4, TFAM, IMPDH1, UBE2M, ARF5, PLK1, CRLF3, EIF4E, HAGH, PRKCSH, KRT18, PSMD11, AIMP1, NDUFV2, GPX1, CDC123, COASY, PLS1, PMPCB, WDR18, H3C15, RPLP1, LPP, TIMM50, ADAR, STX12, RARS1, FKBP1A, SNAP23, SF3A1, SSR4, RPL36, FARSB, PRPF3, RO60, S100A2, PSMA5, SUGT1, EWSR1, MRPL4, GLG1, EIF5B, ANP32A, PARVA, EBNA1BP2, PRKAA2, HK1, ANXA4, DDX24, PRDX5, SEC61B, FSCN1, RPN1, ARPC2, ADAM9, PSME1, KPNA4, IGF2BP2, ROCK1, PGD, KPNA1, ERO1A, LDLR, NCAPD2, CNBP, DIMT1, LUC7L, LONP1, CCAR2, HNRNPDL, EIF4A1, SLC1A5, S100A11, COPA, ZFP91, VAPB, FTSJ3, LMNA, AIP, POLR2A, DNAJC8, PSMG2, MACF1, COTL1, GSPT1, CLPP, ELOB, PXN, EEF1A1, IMMT, PDLIM7, TMSB4X, PRPF31, AP1S1, PSAP, PRDX3, RRM1, EIF4A3, MYO1C, ALDH18A1, PDHB, SUPT5H, VASP, SRPRB, PRDX2, TRA2B, WARS1, SPR, PSMD7, RPS21, NUP155, TSG101, PSIP1, EIF3K, PCBP1, MYG1, YARS1, SMS, PACSIN3, ITGB1, ILK, ATXN10, ETFA, EEA1, ANXA2, HAT1, NSFL1C, MRPS23, MSH2, BTF3, SMG9, SFN, MRPL15, AXL, PREP, EZR, ACADVL, PRKCD, DPYSL3, SMARCB1, DYNC1LI2, MOV10, TBCE, BUB3, POLR1C, AHCYL1, RCN2, U2AF1, RANBP2, ERAP1, CERS2, PRMT3, PAK2, NUP153, RRP9, PSME2, CDK6, PRMT1, FUBP1, RPL18A, CD81, ADPGK, ALDOC, ZFR, ATXN2L, FXR1, COPB2, RGS10, MCM6, RRP12, ETF1, AATF, RCC1, LRRC47, RAB21, PSMD14, GCN1, RPL15, GNAI2, PUF60, S100A10, EIF4B, PQBP1, CLPB, NAA50, HSP90B1, NUP62, ELOVL1, AFG3L2, TMX1, ACADM, LRP1, DAZAP1, EEF1G, HADHB, ADH5, LASP1, MTHFD2, POLR2C, EIF4G1, ME2, DAP3, HNRNPA0, TUBB4B, MRPS25, LEO1, PRDX1, HEXIM1, RDX, CLIC4, FAM3C, RPL13A, CCDC47, EFHD2, AP3B1, SARNP, RHOT2, RPL34, HMOX2, DDI2, ATOX1, DDX18, PPT1, TOR1AIP2, YTHDF3, ZNF207, SBDS, NIBAN1, CWC27, DDX39B, TCP1, RSL1D1, RPS3, HSPA4L, EHD4, CARM1, RPL26, OCIAD1, ITGA6, SRSF11, HNRNPL, UBA6, PAFAH1B3, SYNCRIP, HEATR1, ANXA11, NMT1, HNRNPD, RPLP0, PRDX4, ATP6V1E1, YWHAZ, UNC45A, HNRNPC, NUDC, CIAO2B, PFDN2, MANF, TARS1, CTNND1, ENSA, ADI1, GPRC5A, SMARCC2, EIF3I, DARS2, SNRPF, ELAVL1, GDI2, AAR2, ANP32E, POFUT1, PPIB, PMPCA, NONO, VDAC2, GRB2, RPS27, MTCH2, STAU1, DSG2, TOMM22, PSMB1, NCAPH, C9orf78, TRAP1, GDI1, PURA, DARS1, TCEA1, PSMC5, FXR2, PRKAR2A, PAWR, EIF2B1, OXCT1, DYNC1H1, SRP14, PYCR2, NAP1L1, AHCY, EMC1, NUP50, CANX, MYO18A, ATP5MG, MTHFD1L, PSMC2, RPS24, CCDC86, ACAA2, SH3BGRL3, CCAR1, DDX46, TFG, CSRP1, CZIB, MTA2, CDV3, SF3B2, STT3B, ACAT1, CLIP1, OXSR1, SOD1, GATAD2B, SRP72, NCOA5, ATXN2, TYMS, SUCLG2, SEC23IP, APOO, RPL27, RBM8A, PAGE5, UQCRH, C1QBP, GPD2, ANXA1, PRPF8, DENR, RTN4, RPS3A, UBE2V2, RPL27A, TOMM70, NUMA1, PTBP1, TXNDC5, RPL38, MCM7, TKFC, COLGALT1, PRPF19, NARS1, STK10, RACK1, NUP35, BZW2, LUZP1, RPN2, LUC7L3, CPSF7, WDR77, LANCL2, CAND1, ITPA, AKAP12, PRDX6, VDAC1, GNB1, GANAB, CAPN2, DOHH, TBCA, TUBB, TGOLN2, SNX6, VARS1, INF2, TRMT112, RBMS2, ERP29, TWF2, CD59, RPL4, PSMD3, FIP1L1, PA2G4, PLEC, ZNRD2, FLNA, GRIPAP1, DNAJA2, SMU1, AK1, NOL3, XPO5, GALK1, ENO3, NUP188, GALNT7, MRPL12, DDX3X, EPS15L1, CTTN, LAP3, HMGB1, EPB41L2, WDR74, SSB, LTA4H, TSLIG3B, IGF2BP3, CNN3, ALDH3A2, RPL5, H2BC21, TUBA1C, PDCD5, HK2, NCDN, CYB5R3, PSMA6, RPL35A, SEPTIN11, ESYT1, WTAP, IGF2BP1, SPART, IL18, CAPN1, RPS27L, ANXA7, TRIM28, STMN1, GTF2I, RBM28, AARS1, CARS1, SFXN3, SAFB, YWHAE, PARP1, UCK2, DCTPP1, TARDBP, IMPA1, PUS7, YWHAG, CUL4B, DNAJA1, RAB18, SLC7A5, HNRNPH1, GOT1, TRA2A, KLC2, HNRNPH3, TIMM13, DHX15, FUBP3, LRPPRC, AIFM1, TUBB3, GAPDH, NUP133, SCP2, DCTN1, PPP2R2A, STIP1, NOC2L, PPIL1, PKM, MSN, SP100, ADAM15, EIF3M, MCM2, CBR1, TUBA1A, HSPH1, RAB5C, ARCN1, SRSF2, SPTBN1, ENO1, CRYZ, GART, MAP1B, FLNB, HGS, UBE2N, CCT7, RPL32, PSAT1, SDHA, PFDN6, EGFR, USP7, GSTP1, P3H1, MATR3, DKC1, DNAJA3, RRS1, PSMC6, COPZ1, XPO7, PYGB, NAPA, RPL29, MKI67, FAM120A, U2AF2, PRPF4, PRRC2C, DNM2, EIF1AD, UBXN1, ANKHD1, THOC1, PSMB5, FTO, UBQLN4, CYB5B, LYAR, SPTLC1, NOP16, SRM, PDE12, SLAIN2, ATG3, BUD31, SRSF7, AGRN, UTP14A, SNX3, NCEH1, RAB14, TCERG1, P4HB, ACAT2, TRIR, PHB2, GPI, RALY, RBBP7, PCMT1, PSMD5, RNPEP, NUP160, PPM1G, NOB1, SMNDC1, SSRP1, PICALM, NNT, MRE11, CCT6A, RAC1, RPA2, SAP18, ITGA2, RBMX, QKI, ACACA, CCDC124, NOSIP, RPS14, CSTF1, AKR7A2, EIF3C, CD2AP, SRSF3, SCAMP3, RPS7, KNSTRN, ARF1, BOLA2, CDK1, RAB8A, METAP1, STOM, MRPS18B, EXOSC6, DDX1, PAFAH1B1, PLAUR, EXOSC4, YTHDF2, LAMTOR1, NLE1, STAM, CYCS, ACIN1, COPG2, HPRT1, PSMD6, MLKL, NELFA, DYNC1LI1, RPL10A, EHD2, TSEN34, SMARCA5, DBNL, GTSF1, PDLIM5, PDCD6IP, EDF1, GSN, MTAP, ECH1, PABPN1, LSM14A, BZW1, BSG, CD44, SF1, SRSF1, TPR, PIN1, PPIA, MPI, EIF1AX, PUM1, SNRNP40, LAMB1, NUP214, DDX5, TALDO1, FAF2, STOML2, SYAP1, PFKM, OGT, PSMC4, AHNAK, RPL37A, NPC2, CLTA, ARPC1B, UBAP2L, CNOT1, MAT2A, UGP2, TPM3, CPNE3, NASP, G6PD, FKBP10, SACM1L, COPS5, SPCS2, TRMT1, RPL21, WBP11, NEDD4L, PARK7, UBE2L3, POLR2B, SAMHD1, RPL24, MDH2, ERH, CT45A3, NAE1, DPYSL2, CNN2, RAB1A, IPO5, SEH1L, FH, AP2A1, AK2, MAK16, TPI1, ACAA1, BCLAF1, PPID, RPL35, SMARCC1, PPP1R18, DLD, TOMM34, NUCB1, CDK2, NDUFB10, EHBP1L1, XPO1, C12orf57, BRD4, HNRNPR, MCM4, RECQL, ABHD14B, ACTR2, BICD2, TJP1, CHORDC1, BABAM2, UBA1, RPL7, TXN, TIMM9, NOP2, ERLIN2, MAP2K2, PSMB2, ACBD3, MCM3, CCDC6, CAPRIN1, SEPTIN7, SPTAN1, XRCC6, EPHA2, PPAT, DPP3, ATP5PF, ACTG1, TWF1, COA4, NOP58, WNK1, PABPC4, HSPA8, NTMT1, PCNP, PRPF40A, HIBADH, USP14, H1-2, FABP5, LMAN1, ATP6V1H, CDC5L, NIBAN2, BLVRB, NUCKS1, GLS, SKP1, SF3B3, SERPINH1, PGLS, CLIC1, LARS1, LDHB, SRSF6, PML, MBOAT7, TBL3, GRPEL1, GPS1, DYNC1I2, RPS26, SRPRA, CYC1, FKBP4, RAD23B, SLC25A3, TPD52L2, MRI1, PSMB3, DLST, XPOT, ESF1, DIS3, RRM2, NUP88, DFFA, TIMCC, PPP1CA, BCAS2, RNF20, RBM27, ERP44, TTLL12, DCTD, FKBP2, TMX3, AAMP, CHP1, SFPQ, NSDHL, RAB3GAP2, GTPBP4, PSMD12, UACA, CDC42, NPTN, PSMD2, FAM50A, OAT, DHPS, CALD1, SNRPA1, AP2B1, DCK, BAX, WDR1, NOL6, VCL, MAGOH, CSNK2B, CIAO1, HNRNPUL1, TNPO1, LMNB1, RPA3, CPA4, MTPN, SMC1A, SF3B6, RHOA, PSMB7, PDLIM4, HACL2, RAP2B, SNX5, XPNPEP1, NPM1, ENG, TJP2, RAE1, PSMD8, RPRD1B, TRMT10C, ACSL3, TES, SLC25A24, ARHGEF1, ACP1, PRNP, PPP2R1A, FARSA, IDH3A, SUCLG1, MALT1, APRT, CAP1, CTSB, DRG1, FIS1, RPL6, STK24, RPS20, RPS16, STAT1, THUMPD3, TMEM33, CHERP, HARS1, SON, DDB1, GFM1, UBTF, SUCLA2, ITGB4, RPL19, TM9SF2, SPAG9, MED20, MOB1A, USP9X, PHF5A, RPIA, CLUH, GTF2F1, PEX19, GIPC1, ARL8B, SYMPK, NOMO1, CPOX, NELFE, CBX3, ENAH, UCHL5, GADD45GIP1, NT5DC1, GLRX3, RANBP1, CAST, EEF1B2, CHCHD3, RPL7A, GSS, RPAP3, GSTK1, INTS3, COPS8, TBCB, HDAC2, EIF3G, RPS10, PTPN1, RPL14, CHCHD2, HNRNPAB, S100A6, TRIP13, MDH1, RPL23, RPSA, RPS9, CAPZA1, HSD17B12, DPP9, SF3A3, PNPT1, EIF3F, ALDOA, GNAI3, RAB13, SMARCE1, PPP1R12A, NUP54, ANLN, HNRNPF, KTN1, COPS2, MMS19, ZC3HAV1, NUTF2, RTRAF, ARHGEF2, HSPA14, PSMA2, GNB2, PSMD4, MRPL43, SHMT2, DDOST, EIF6, MAT2B, EIF5, LSM3, BAG6, PVR, TOR1AIP1, ATP5F1B, DDX6, BPNT1, NPLOC4, CLPX, SNRPG, PSMA4, RPS29, SLC16A1, RBM39, LRRC59, HM13, ZW10, SEC13, MRPS27, SLC25A5, SEC23A, RPS13, RNF2, PSMD13, RUFY1, SMC3, ADSS2, TXNRD1, MISP, ELOC, EIF3E, SLC25A13, HNRNPA3, HSPBP1, STAT3, SRI, SUMO2, LGALS1, MYBBP1A, GNAS, PPP3CA, EIF2AK2, TSN, PPIF, UBE2V1, UBQLN2, RPS28, CKAP4, USO1, ATP1B1, H2AC14, SORD, TPM4, ENO2, TIPRL, DUSP3, ELAC2, EPRS1, CYRIB, LACTB2, TELO2, ADNP, NSF, HNRNPA1, CCT3, ARFGAP2, CYB5A, MCM5, RPS15A, PCNA, AKR1B1, NDUFS1, RPL30, CHMP4B, SNU13, GSR, PPME1, SET, RHOG, TP53BP1, POLR1G, RRP1B, MRPS31, TMPO, SMC2, CYFIP1, FLII, CSK, ZNF706, DNMT1, RTCB, DEK, ARHGAP1, MSH6, PEBP1, EEF1D, ABCF1, AASDHPPT, RAVER1, SNW1, DIAPH1, GDA, SHC1, TTI1, C11orf98, USP5, RRBP1, SNAPIN, PFN1, UBQLN1, RBM25, CUL1, FHOD1, STRAP, LMNB2, EIF2A, COPS4, TXLNG, SEC23B, SNRNP70, NOLC1, GTF2B, ESD, PNO1, SAR1B, SND1, PPP6C, PPIH, PHF6, RAB1B, PELP1, ADRM1, ECHS1, CDC37, KARS1, NOL11, DHX36, RUVBL1, SLC25A6, SNRPD2, TOMM40, TEX264, ABCE1, GOLIM4, NAXE, SRP9, RBM14, RPS11, NEDD8, JUN, UBE2I, SPARC, PITPNB, ATP5PO, ARPC5, TPP2, UGDH, EIF2B2, NHERF2, EMD, H2BC13, LAMC1, DDX17, MYCBP, TRIM25, AGPS, THOP1, UBE2D3, HADHA, PFDN4, CTPS1, KPNA6, UGGT1, LSM2, ALDH9A1, ATAD3A, VPS4B, MARCKS, TUBB6, ALDH7A1, KRI1, HCCS, BYSL, PTMA, DUT, NAP1L4, YWHAQ, IARS1, MCCC2, STRN, CNOT12, LARP1, UBA2, SNRPE, MYL12A, MTHFD1, NENF, GNG12, RTF2, FEN1, NCBP1, NAA15, BRIX1, DDX47, HSPE1, PRPF6, ACTN4, SYNPO2, TSR1, EIF1, MAP4, RFC2, GCLM, MTREX, CRK, HNRNPK, TATDN1, PSMD9, PFKP, PSME3, TRIM33, YBX3, POLR2H, NUDT5, HPCAL1, PHGDH, EHD1, RAB6A, CACYBP, LRPAP1, CCDC12, EIF3J, SRRM1, UBE2S, MARCKSL1, ITGA5, DCTN2, PTGES3, ATIC, WDR5, ATP1B3, UBXN4, ATAD3B, PCBP2, IARS2, RHOC, TUFM, RAB7A, CSNK2A3, BAG2, HSP90AA1, CLTB, PPP2CA, ARF4, MAGEA4, NUP98, DNM1L, HSPA9, PSMC1, TXNL1, PFAS, CEP170, XRCC5, API5, DNAJB1, PPFIBP1, TRMT1L, TAF15, MT-CO2, COPG1, APMAP, SRSF9, APPL1, RNMT, CIP2A, CHMP5, AKR1A1, G3BP2, KHSRP, GEMIN5, UBE2K, ADD1, RPLP2, VTA1, CDH2, TK1, HYOU1, PHB1, SEC22B, UAP1, DOCK7, NME2, TFB2M, SEPHS1, PDCD11, RPL8, TMED9, FLOT1, PPP1R8, PFN2, RAN, ARPC4, UFD1, RCN1, TMOD3, ALDH1A3, RPL28, DSTN, GPATCH4, UBA3, HNRNPU, NANS, LUC7L2, BOP1, CTBP2, CORO1C, CNPY2, IQGAP1, NUCLEOLIN, RPS6KA3, HCFC1, CLINT1, CELF1, PDCD6, GPKOW, HMGB3, HEXB, PPA1, APEX1, TERF2IP, RPL23A, LMAN2, DDX27, PYGL, PIN4, GALNT2, COX4I1, PTPN11, FHL2, DNAJC9

Column: 12964_2025_2526_MOESM1_ESM.xlsx-Venn_Diagram-Unnamed_3
Genes (1785): KHSRP, RCN2, ME2, CCAR2, ITGB1, PCNP, NAPA, HSPBP1, ASNS, SUB1, CKAP4, RCC2, HMGB1, SRP9, HK1, EHD1, APEH, GOT1, KARS1, EIF6, PSMD5, RPS18, SND1, ADPGK, DIS3, CDK1, FAM50A, CDK2, TGM2, SF3A3, USP5, RFC4, SYNCRIP, XRCC5, UBTF, EPS15L1, ITGB4, CLIP1, BZW1, AGPS, STAT3, CTSC, ZYX, MCM2, SEC23A, GRHPR, EIF2B3, CTPS1, COPE, HSPA9, TLE4, DFFA, PFDN2, CLASP2, ATXN10, TMX1, SNX2, GSTO1, MCM5, OAT, CAP1, ARF4, XPO1, OTUB1, SSB, SDHA, ATP2A2, COX20, YTHDF2, HLA-A, CLUH, LDLR, RPL34, G6PD, BROX, HSPA14, MAP2K2, PDAP1, SUCLA2, BUD31, SRSF2, ATP6V1A, COPB2, S100A16, RUVBL2, AAMP, PLS1, SYNPO2, SH3GL1, HNRNPDL, RPS25, ETFB, HSP90AA1, KIF23, SRSF9, CUL1, SRP14, DAZAP1, RPS3, PDCD5, GNAS, GCN1, SLC16A1, RAP1B, CIAO2B, CAPZB, IMPDH2, ALDH18A1, BANF1, MINAR1, CCT4, SAMHD1, PDIA3, RAB6A, CPOX, ARF1, MRTO4, GAPDH, DNMT1, PSAT1, DYNC1H1, TPM3, BASP1, RPL5, M6PR, EEF1G, DDI2, OXSR1, PHB1, TBL3, EMD, HSPE1, TOR1AIP2, PDHB, UACA, SYMPK, BOP1, PAWR, TXNL1, UGP2, WTAP, DOCK7, PRCC, EIF3E, RPSA, KTN1, TSEN34, SF1, ERAP1, GDI1, DYNLRB1, ZC3H14, PSMA5, PPFIBP1, PNPT1, GPD2, SPAG9, VCP, LUC7L2, NUP160, ANP32A, RPAP3, TAGLN2, CAND1, CCDC124, CTSD, RPL17, EDF1, SNRNP40, SCRN1, SF3B3, COPZ1, RARS1, THRAP3, ELOVL1, AGRN, RPA2, PRDX2, CTNND1, UBR4, ADH5, RRM2, SLIRP, PFKM, WDR77, CNN2, NMT1, MTREX, PSAP, STK10, RPS9, BSG, ARHGEF1, CCDC47, RAB1A, NUP93, RTCB, PDLIM4, PGAM1, SRSF6, RACK1, BOLA2B, PSME3, ELAC2, PRMT3, CCT8, NUDCD2, DCPS, TPR, RAC1, PSMD4, ARHGAP1, PTBP1, ERH, KIF2A, TPI1, LANCL2, DPP9, ARFGAP2, PLEC, AJUBA, IDH3A, PCLAF, UBAP2, STUB1, RFC2, HNRNPUL1, ST13, RAB21, FTO, TK1, ACADM, GTPBP4, EEF2, CTSB, NME1-NME2, TPP2, GNAI3, HNRNPUL2, ARPC5, PSMD13, CDC5L, XPO7, UQCRC2, ACP1, HGS, RNPEP, SCAMP3, MCM4, NTMT1, ZW10, NOC2L, SLAIN2, CLIC1, HNRNPU, PSMC3, HEATR1, UBA3, PDCD11, AKR1A1, MRI1, ANXA2, ECPAS, TXNDC17, OGT, HACL2, MYO18A, ACTL6A, MDH1, SERPINB6, TRIP13, LAMP1, VDAC1, MYO1B, MAT2B, IPO4, AIP, ATIC, IPO9, SSRP1, GSTK1, ANXA11, MDH2, CS, RAB8A, SMC1A, LRP1, EIF3D, EIF3J, OPA1, SH3KBP1, CKAP5, DNM1L, CAPZA1, GSR, CDC20, FSCN1, ARL3, MVP, ACACA, PMPCA, APMAP, TXLNG, MAGEA4, CSPG4, RPL13, UBE2V2, PDS5A, CFL2, CAD, MBNL1, KRI1, TARDBP, TCP1, ALDH3A2, SNRPA, DDB1, DDX19A, TRMT10C, RBM15, CCT3, RRP1B, COX5B, BCAS2, PPP1R18, GATAD2A, ADNP, ADAR, TXNDC12, RPL14, CIAO1, PSMG2, COPB1, UBE2D3, H1-5, GSTP1, RPS4X, MCM7, SNRPA1, RPS21, BAX, HNRNPH3, SAFB, S100A4, NDUFS3, EFHD2, DDX24, DYNLL1, DHX9, FASN, CYC1, WBP11, TIAL1, EMC1, COPS3, NOL6, ANXA1, PRDX3, PRMT1, COPS4, METAP1, CIRBP, HNRNPA3, PLOD1, TLN1, MFAP1, ENO2, STIP1, SLC3A2, IMP3, EEF1B2, PACSIN2, TBCB, NDUFV1, DIABLO, PGAM5, PYGL, PSMC4, TOMM70, VPS26A, MTHFD2, CHERP, CTAG1B, DCP1A, GLUD1, CWC27, STK24, PLRG1, GSK3B, SNX6, RPS20, DNAJA1, MRPS27, PSMC5, ENO3, PTGES3, FXR2, TIMM44, RAB11B, BUB3, DUSP3, RNMT, GATAD2B, ALCAM, NIT2, FHL2, STAT1, SLC25A3, SEC23IP, MAK16, PKM, S100A10, ANXA6, UBXN1, STAM, EIF4A3, FLNA, RUVBL1, TGOLN2, VIM, PDIA6, MTA2, CD81, HMGA2, ETF1, SMARCA4, C1QBP, UBE2V1, EIF1AD, ACLY, INF2, GIGYF2, PAK2, RPS16, NUP153, UBE2T, COX4I1, KPNA1, RPA1, POLR2C, GCLM, PPAT, EIF3M, SRSF5, GNB1, LUC7L, YWHAH, PRPF3, HSD17B12, POLDIP2, PTPN11, CD2AP, MALT1, PRKDC, CNOT1, YWHAQ, RBMX, LRRFIP1, PPP2R5D, RPL26, RPS6KA3, MTCH2, HSD17B4, AK1, SPR, DCK, RRP12, KIF5B, TTI1, LETM1, PPIB, ENSA, S100A2, APPL1, FKBP11, HSP90B1, AAR2, FAM120A, RPS11, HAGH, HSPA4L, BLVRB, NCDN, ACAA1, NCBP1, PDIA4, PGLS, PARK7, ADAM15, ARL8B, PEA15, RPL19, ERP29, GLS, LONP1, PSMA7, PPP6C, AKR1B1, ZNF326, CAPN1, CUL4B, DNAJA3, HADHB, FLNB, PHGDH, MATR3, GTF2I, CALU, ALDH9A1, HNRNPH2, ACBD3, DDX21, HNRNPR, TRIR, COA4, NUP37, CAST, NUP155, RAB10, MRPS23, BICD2, NOP2, CCT2, STX8, MLF2, ANXA5, PURA, UBQLN1, MCM3, BAIAP2, CDC42, CLTB, MACROH2A1, RHOA, MYL6, AASDHPPT, CCDC86, LIMA1, GRPEL1, MKI67, TMED10, SEC13, GTF2B, MYBBP1A, DYNLL2, SLC25A13, YBX1, CORO1B, TRMT112, PFDN6, HSPD1, CLPB, USP9X, RPL22, NUCB1, AP1S1, UFD1, GADD45GIP1, ESD, HNRNPC, RHOG, ANXA7, EXOSC7, ADAM9, ACAA2, PRPF6, WDR3, TRIM25, MED15, MBOAT7, NT5E, CNBP, ADSL, SPTLC1, EWSR1, NASP, TSG101, EBNA1BP2, FBL, REXO2, LSM3, ATP5F1A, CSTF1, VAPA, RPL35, GNG12, CRIP2, TCEA1, FKBP8, CRK, TCOF1, NUP43, PYCR2, RPL32, COPS8, MTPN, COPG2, TMEM33, COPS2, MCM6, SAE1, SFXN1, LAMTOR1, RPS19, HDAC1, RPL36, PFN2, SNW1, PSMD1, PRKAR2A, RPS28, ATXN2, UCK2, ZNF706, PDE12, VAPB, PCMT1, STX12, IRF2BP2, PLK1, YWHAE, JPT1, PAFAH1B3, XRN2, UBA2, ADD1, CARS1, DCTN1, BCLAF1, BTF3, FKBP4, PRKCI, CLIC4, SPCS2, TMEM165, ZNRD2, NUDC, BLMH, STOM, GPRC5A, PSMD6, KLC2, POLDIP3, RPS23, TRMT1, SACM1L, TOMM34, MYH10, CHTOP, EIF2S2, GART, NACA, VAT1, FUBP1, PSMC2, SMAD2, SNAP23, SMC3, LAMB1, AHNAK, GNAI2, L1CAM, KRT18, PDHA1, FIS1, EEA1, CD59, RTN4, PEX19, RPS26, GPI, CHMP4B, HEXIM1, COPS6, DHPS, SRSF1, ADRM1, EIF3L, RNH1, H3C13, GET3, NUCLEOLIN, TJP2, CNPY2, DDX42, HNRNPL, DDX18, ANP32B, ARL1, YWHAZ, RHOT2, SRP54, MRPS18B, RPL27, DSG2, NOP14, SUCLG1, PPIH, SEPHS1, MRPS25, GSN, PPP2R2A, RPL24, PSMD8, C12orf57, ELOB, SLK, POLR1C, BRD4, BCCIP, NDUFB10, ACTN1, PSIP1, CBR1, CAPNS1, PREP, SNRPC, SARNP, H2BC13, GMPS, RAB7A, RPS24, RBBP7, UBXN4, LGALS3BP, NUDCD1, DNM2, BABAM2, RPL11, PTMA, MRPL49, TERF2IP, MYG1, ACADVL, CDC123, GSPT1, RPL23A, SERBP1, NEDD4L, NUP214, HNRNPAB, UBA1, LTA4H, FKBP1A, TRMT1L, UBE3A, HNRNPA0, SRSF11, XPOT, NOL3, ITGA6, VAMP3, SMG9, SEC24C, EEF1A1, LDHB, USP10, RALA, H2AC6, TRAP1, CCDC12, RPL27A, EFTUD2, CMPK1, C11orf58, TUFM, RBBP4, EIF5B, ATOX1, HSPA4, TIMM13, NOP16, ATP5MF, RBM25, BZW2, STT3B, DHX36, HSPB1, HNRNPF, CAPRIN1, WDR74, CSRP1, NME1, NCAPG, RHOC, ATAD3B, IARS2, RANBP1, ACTN4, RPS6, EIF4A2, KDM1A, NPLOC4, CELF1, CRLF3, NUDT21, ZFR, NCLN, WDR18, SART3, NUP35, APOO, MARCKSL1, ACTG1, ALYREF, LYAR, MARCKS, METAP2, PDCD6IP, POLR2B, LAMC1, RANBP3, RAP2B, COLGALT1, PSMA1, DARS2, IK, PRKCSH, YES1, SUMO2, HADHA, ABCF1, LSM14A, ACSL3, CAV1, PSMB6, DNAJC7, ATP5F1B, MMS19, RAVER1, TUBA1A, TMPO, ENG, TIMM9, PELP1, MAGOH, TFB2M, RCN1, SFXN3, SUCLG2, SRSF7, PRDX1, WNK1, TXLNA, CLINT1, ILK, CCT6A, MTHFD1, CTTN, NDUFS1, NARS1, PRMT5, CAPG, NUCKS1, RRP9, EXOSC6, RPL31, ZC3H4, DDX3X, PPM1G, HYOU1, GALNT2, TBC1D15, SUMF2, USP14, PSMD3, SNRPD2, RPL36AL, AHSA1, NSUN2, ATP5PB, GDA, STOML2, PTPN1, PSMB2, NHERF1, PGK1, TIMM50, PSMB1, EIF2AK2, KHDRBS1, NSDHL, PBK, RPL7, ARPC1B, RPS27L, RPL8, ATXN2L, RPIA, HMGB3, PDLIM7, NUDT5, RPS14, STMN1, WDR1, ERP44, SET, EIF4G2, BCAP31, VPS35, RDX, PSMD12, PPP5C, EXOSC4, ARHGEF2, KPNB1, NAXE, QDPR, CIP2A, POLR2A, MYO5A, RPL29, RBM4, PSMD7, LRPPRC, GLYR1, RPL15, PSMB7, RCC1, DNTTIP2, EIF3A, HUWE1, PLOD3, GPATCH4, LARP4, PDLIM1, ADI1, MCCC2, PHF6, ARPC2, APEX1, TSN, AHCYL1, PFKP, SGTA, PITPNB, SNAPIN, RAB1B, UBE2N, PPME1, NRDC, DIAPH1, CLPX, CHCHD2, VARS1, CHORDC1, P3H1, H2BC21, H2AC14, VPS4B, HSPA5, JUN, CDH2, NHERF2, EIF2S3, RPL10A, EIF2B1, YLPM1, TTC1, HNRNPK, RBMS2, ACIN1, SON, SMARCA5, ACTR3, PPID, EIF4A1, HIBADH, LMNA, PSMB4, EGFR, RTF2, AHCY, CHD4, RBM14, MPG, NAA10, SNRPE, HNRNPD, TES, PLAUR, C9orf78, SEC31A, YKT6, TUBB, SH3BGRL3, MRPL4, BAG3, SHMT2, MAT2A, MOV10, PRRC2A, NIBAN2, CSDE1, TALDO1, CRYZ, EXOSC8, PSME2, WDR36, NUP50, RPL37A, DTYMK, GRWD1, TPM4, TFAM, HAT1, MAP4, DCTPP1, OLA1, CYB5R3, SF3B2, XRCC6, TUBB4B, MCAM, PICALM, OXCT1, POLR1G, NUP205, NCAPH, POLR2H, RAD21, UPF1, PSMC1, DPYSL3, RPS3A, SPART, EIF2B2, MTAP, MRE11, DYNC1LI2, ANLN, SNRPN, ABCE1, HSDL2, GRB2, ZPR1, ANP32E, ALDH1A3, CLTC, ABHD14B, MYH9, GPKOW, RPS17, PRRC2C, MEAK7, PEBP1, SF3A1, DOHH, SLC25A6, EIF1AX, TRIM28, NUP133, CYB5B, MCMBP, TOMM40, CPA4, RBM3, IARS1, PPT1, PPP1R8, PPP1CA, ARPC4, NHP2, DNAJC8, MYCBP, HGH1, CPNE3, NNT, CERS2, LUZP1, GNL3, UBE2L3, RPL12, STRN, TXNDC5, TUBB3, UBQLN2, AP3B1, SEPTIN9, SDHB, KPNA6, QKI, SEH1L, GRIPAP1, ZC3H15, RRS1, TIMCC, ACAT1, TEX264, SP100, EIF4E, IPO7, CALR, GALK1, PPA1, PFAS, ENAH, NUP107, DBN1, PXN, RPLP0, BAG2, PFDN4, XAB2, RPS10, UBQLN4, RPLP1, TFG, PRPS2, ECH1, VASP, SEPTIN11, MOB1A, PTRH2, SNRNP200, CTBP2, MTHFD1L, SDCBP, SPTAN1, ATP5MK, EHBP1L1, SPTBN1, GLOD4, NDUFS8, UBAP2L, PRPF8, CALM3, SLC25A5, TUBA1C, EPRS1, COPG1, PGM1, RBM28, PPIA, RPS8, PHF5A, FLOT1, CANX, KLC1, GNB2, GOLGB1, HDAC2, KPNA4, HEXB, NAT10, DCTN2, DDX46, CARM1, RPL38, CCDC6, RBM39, DIMT1, FIP1L1, WARS1, TMOD3, TELO2, GTSF1, TBCA, TTLL12, SRP68, SNRNP70, GFPT1, YAP1, CDC37, AATF, PNO1, PSMC6, H1-2, FUS, LGALS1, MRPL12, SFPQ, HSP90AB1, RBM42, SRPRA, FAF1, DLD, HPRT1, COTL1, ARF5, LEO1, ALDOC, ITGA3, DPYSL2, RRBP1, CDCA3, CAVIN1, AP2A1, PSMD9, HPCAL1, PAGE2, PSMA3, IGF2BP2, MYL12A, ATP5F1C, NAA15, MYOF, NCOA5, TRIP6, FEN1, PPP1R12A, OCIAD1, CPSF6, IMPA1, SART1, SRM, P4HB, IMMT, CORO1C, CHCHD3, KIF11, PQBP1, NENF, RPS7, RPS27A, LAMA5, NELFE, TXN, EXOSC2, ATG3, COASY, UQCRH, EPHA2, NELFA, VTA1, RPL9, TKFC, MSH6, RECQL, DNAJC9, RGS10, SF3B6, MELTF, SMU1, ANPEP, SNRPD3, NAP1L1, ACAT2, AIMP1, MRPS31, ADSS2, KPNA2, GOT2, SUPT16H, UBE2O, SPARC, FAF2, C11orf98, PSMA6, PRKAA2, H4C6, DRG1, EZR, SNX5, RNF20, DAP3, NDUFA8, EIF4G1, RAD23B, MRPS22, RBM12, RAB18, IGF2BP3, NAMPT, NAE1, TPD52L2, GNPNAT1, ATP5PD, DKC1, PDCD6, PGM2, NDUFAF2, MRPL43, NSF, CYFIP1, EPB41L2, PMPCB, EIF2S1, SRI, LMAN2, NLE1, XPO5, RUFY1, PABPC4, TAF15, PSME3IP1, RPL3, HNRNPM, HMOX2, CD44, FABP5, ILF3, PRPF40A, PAF1, IMPDH1, HK2, NT5DC1, SCFD1, PGRMC1, SFN, DDX5, LASP1, DNAJC11, PRPF31, FDPS, FKBP2, MPRIP, DDX17, EIF3K, INTS3, RPS15A, FUBP3, ACTR2, IL18, PYM1, PAPOLA, RPS2, DDX27, CYRIB, UQCRC1, STK3, SKP1, CSTB, SRRT, TIGAR, GOLIM4, ILF2, GPX1, ANKHD1, HSPH1, EIF3B, SRP72, MSH2, PRNP, MYO1C, TOR1AIP1, CCT5, PSMD14, VDAC3, KGD4, RPLP2, GEMIN5, TIPRL, PABPN1, THOP1, LRPAP1, TFRC, CLNS1A, SRRM1, PUF60, LARS1, ASPH, IGBP1, SNU13, SZRD1, PFDN1, STRAP, PLIN3, GFM1, ETHE1, TATDN1, PSMB3, PLAA, PARVA, IQGAP1, UCHL5, ESF1, RPL35A, MAP1B, SNX1, UTP6, CPSF7, CSK, DARS1, LACTB2, ATP1A1, BCAR1, CAPN2, PNP, HSPA1B, THUMPD3, NOP58, PPIF, ACOT7, CBX3, PCBP1, RAP1GDS1, ELOC, WDR12, SLC7A5, NOSIP, UBE2S, NDUFA5, ATP6V1H, SEPTIN7, PPIL1, NPTN, DDOST, EIF1, GGCT, SAP18, DLAT, RPL23, LDHA, RPS13, AP2B1, TPD52, SNRPG, NPM1, HCFC1, PPP2R1A, RANBP2, MT-CO2, SLC2A1, DDX6, CLTA, TSLIG3B, TPT1, RPL28, CLPP, NAA50, LMNB2, EEF1D, DSTN, AKR7A2, CYCS, USO1, UHRF1, CACYBP, NCEH1, LYPLA1, YWHAB, TXNRD1, TOMM22, RPL18, RAB14, MACF1, HNRNPA2B1, ETFA, RAN, AIFM1, TRA2A, CSTF2, CDKN2AIP, NONO, CSNK2A3, HSPA8, DHX30, SNX3, UNC45A, ENO1, EHD2, GBE1, GDI2, ZNF207, SEC22B, HDLBP, CSNK2B, OGFR, RPS29, ITGA5, PCBP2, DHX15, SQSTM1, RTRAF, RPL10, FTSJ3, PSMA4, GLRX3, DDX47, STAU1, PUS7, ABCF2, SERPINH1, CT45A5, PSMD11, FH, FXR1, PSMA2, SRPRB, PGD, MED20, GSS, DNAJA2, PPP2CA, RACGAP1, TNPO1, GANAB, PIN4, DENR, RAE1, MTDH, NOLC1, GTF2F1, EIF5A, UGGT1, TOP1, SBDS, ITPA, PAFAH1B1, ARHGDIA, LUC7L3, EDC4, RBM27, PIN1, UBE2K, NCAPD2, NDUFV2, UGDH, PA2G4, TWF1, SLC1A5, ZMPSTE24, CNN3, CDV3, PDP1, NUTF2, TRA2B, GPS1, MANF, RPL13A, NUP54, SMC2, NOP56, UBE2I, PDLIM2, FLII, NUP188, NPEPPS, TSR1, NSFL1C, GLO1, SEC61B, ATP5PO, ATP5PF, IPO5, EIF3H, SORD, UBE2M, LSM12, MRPL15, ATP1B1, API5, PHB2, PPP3CA, YTHDF3, EHD4, LAP3, SOD1, EIF3C, EIF5, CZIB, RPN1, SSBP1, YARS1, VCL, MPI, AXL, TP53BP1, SAFB2, SUPT6H, RRM1, SMN1, NPC2, SMARCE1, POFUT1, ATP6V1B2, PRKCD, RAB13, PRDX5, ATP5MG, PAICS, CAVIN3, SNRPF, CTNNB1, PABPC1, DBNL, MSN, BRIX1, NAP1L4, AARS1, COPA, TJP1, MAPRE1, ANXA4, TYMS, BPNT1, CYB5A, EIF2A, PDLIM5, ZFP91, TMED9, DYNC1I2, XPNPEP1, OGA, S100A11, DYNC1LI1, HCCS, LPP, EIF4B, DUT, PRPF19, PML, MLKL, CDK6, BYSL, CCT7, EIF4H, CNOT12, ATP1B3, NUMA1, MAP7D1, CALD1, DEK, TMSB4X, RPL6, EIF3I, G3BP1, THOC1, RPL7A, ERLIN2, RAB3GAP2, SUGT1, AK2, RPL30, APRT, RNF2, SMS, SYAP1, SRSF3, HSD17B10, BABAM1, PSPC1, S100A6, CSE1L, LRRC47, PAGE5, NEDD8, CNDP2, ZC3HAV1, PYGB, TWF2, TRIP12, RPL18A, SRRM2, NRAS, CFL1, IGF2BP1, SMARCB1, FLOT2, GLG1, CHMP5, GIPC1, PSMD2, LMAN1, CCAR1, TM9SF2, RSL1D1, PLOD2, NUP88, CMAS, ESYT1, PRDX6, NOL11, FKBP10, HARS1, HMGA1, EPS15, SCP2, WDR5, RBM8A, UBA5, KNSTRN, FARSA, DDX1, CEP170, SMARCC2, AKAP12, CARHSP1, SSR4, YBX3, TKT, FAM3C, EIF3F, RPS27, PRDX4, RALY, ERO1A, HMGB2, CAT, YWHAG, LSM2, RAB5A, NANS, PRPF4, AFG3L2, PFDN5, ACO2, RPS12, NACC1, RPL4, LRRC59, PVR, UAP1, RANGAP1, NOMO1, EIF3G, LARP1, CTNNA1, NUP98, PARP1, SLC25A24, PSME1, ARCN1, GALNT7, SMC4, LMNB1, COPS5, HNRNPH1, PUM1, RPA3, TBCE, SMNDC1, ACOT9, ROCK1, DPP3, SHC1, HNRNPA1, HM13, RPS15, VDAC2, PCNA, G3BP2, NUP62, FARSB, DLST, SEC23B, ATP6V1E1, PFN1, NOB1, MED29, MRPL2, MIX23, DNAJB1, SF3B1, CHP1, ECHS1, CIAPIN1, MIF, SMARCC1, U2AF2, ELAVL1, HDGF, RPL21, TMX3, RAB5C, NIBAN1, SAR1B, SUPT5H, TRIM33, TARS1, TUBB6, UTP18, DCTD, PSMB5, UBA6, UTP14A, ITGA2, RAB2A, PACSIN3, USP7, BAG6, ATAD3A, DDX39B, RPS5, RPN2, NUFIP2, DDT, TCERG1, RO60, FHOD1, ALDH7A1, RPRD1B, MISP, ALDOA
